Paper: PMC5629946
Source: Rummagene, which extracts columns of genes from supplementary tables. Genes are given as human symbols even where the study used another organism, and not in the table's order.

Column: annrheumdis-2016-210509supp004.xlsx-Sheet1-Supplementary_table_S3_Gene_lists_for_clusters; annrheumdis-2016-210509supp005.xlsx-HCQ_pSS_vs_HC-Unnamed_1; annrheumdis-2016-210509supp005.xlsx-CQ_in_vitro-Unnamed_1; annrheumdis-2016-210509supp005.xlsx-IFNa_in_vitro-Unnamed_1
Genes (55): B2M, BCL2, CASP8, FADD, HLA-A, HLA-B, HLA-C, IFI35, IFIH1, IFIT2, IFITM1, IFNA1, IFNA2, IFNAR1, IFNAR2, IFNB1, IFNGR1, IKBKB, IKBKE, IKBKG, IL10RA, IL6R, IRF1, IRF3, IRF4, IRF5, IRF7, IRF8, JAK1, JAK2, MAPK14, MX1, MYD88, NFKB2, NFKBIA, PML, PSMB8, PTPN2, PTPN6, RELA, SOCS1, SOCS3, STAT1, STAT2, TAP1, TBK1, TIRAP, TLR2, TLR3, TP53, TRAF2, TRAF3, TRAF5, TRAF6, TYK2

Column: annrheumdis-2016-210509supp004.xlsx-Sheet1-Unnamed_3; annrheumdis-2016-210509supp005.xlsx-Untreated_pSS_vs_HC-Unnamed_12; annrheumdis-2016-210509supp005.xlsx-HCQ_pSS_vs_HC-Unnamed_12; annrheumdis-2016-210509supp005.xlsx-CQ_in_vitro-Unnamed_11; annrheumdis-2016-210509supp005.xlsx-IFNa_in_vitro-Unnamed_11
Genes (26): B2M, CD74, CIITA, FCER1G, FCGRT, HFE, HLA-A, HLA-B, HLA-C, HLA-DMB, HLA-DPA1, HLA-DPB1, HLA-DQA1, HLA-DQB1, HLA-DRA, HLA-DRB1, HLA-DRB3, MR1, PSMB5, PSMB8, PSMB9, RELB, TAP1, TAP2, TAPBP, TRAF6

Column: annrheumdis-2016-210509supp004.xlsx-Sheet1-Unnamed_6; annrheumdis-2016-210509supp005.xlsx-Untreated_pSS_vs_HC-Unnamed_23; annrheumdis-2016-210509supp005.xlsx-HCQ_pSS_vs_HC-Unnamed_23; annrheumdis-2016-210509supp005.xlsx-CQ_in_vitro-Unnamed_21; annrheumdis-2016-210509supp005.xlsx-IFNa_in_vitro-Unnamed_21
Genes (28): ABL1, BCL2, BCL6, BLNK, BTK, CD19, CD22, CD79A, CD81, CTLA4, ETS1, FCGR2B, IKBKB, IKBKE, IKBKG, MAPK1, MAPK14, NFATC1, NFATC2, NFATC3, NFKB2, NFKBIA, PAX5, POU2F2, PTPN22, PTPN6, PTPRC, SYK

Column: annrheumdis-2016-210509supp004.xlsx-Sheet1-Unnamed_9; annrheumdis-2016-210509supp005.xlsx-Untreated_pSS_vs_HC-Unnamed_34; annrheumdis-2016-210509supp005.xlsx-HCQ_pSS_vs_HC-Unnamed_34
Genes (44): ADA, AHR, AICDA, ATM, BCL2, BCL6, BLNK, BTK, CASP3, CD19, CD27, CD40, CD74, CD79A, CD80, CD86, CR2, HLA-DMB, HLA-DQB1, HLA-DRA, HLA-DRB1, IKBKB, IKBKG, IL10RA, IL6R, IL7R, ITGA4, ITGB1, JAK3, MS4A1, PRDM1, PTPN2, PTPRC, RAG1, RAG2, STAT5A, STAT5B, SYK, TNFRSF13B, TNFRSF13C, TP53, TRAF2, TRAF6, VCAM1

Column: annrheumdis-2016-210509supp004.xlsx-Sheet1-Unnamed_12
Genes (20): AICDA, BCL6, BLNK, BTK, CD19, CD40, CD74, CD79A, CD86, HLA-DMB, HLA-DQB1, HLA-DRA, HLA-DRB1, ITGA4, ITGB1, NFATC2, PAX5, PTPRC, STAT5B, SYK

Column: annrheumdis-2016-210509supp004.xlsx-Sheet1-Unnamed_15; annrheumdis-2016-210509supp005.xlsx-Untreated_pSS_vs_HC-Unnamed_56; annrheumdis-2016-210509supp005.xlsx-HCQ_pSS_vs_HC-Unnamed_56; annrheumdis-2016-210509supp005.xlsx-CQ_in_vitro-Unnamed_51; annrheumdis-2016-210509supp005.xlsx-IFNa_in_vitro-Unnamed_51
Genes (17): CCR2, CCR5, CCR7, CXCR4, ICAM1, ITGA4, ITGA5, ITGAL, ITGAM, ITGB1, ITGB2, PTPRC, SELE, SYK, TBX21, VCAM1, XCL1

Column: annrheumdis-2016-210509supp004.xlsx-Sheet1-Unnamed_18; annrheumdis-2016-210509supp005.xlsx-Untreated_pSS_vs_HC-Unnamed_67; annrheumdis-2016-210509supp005.xlsx-HCQ_pSS_vs_HC-Unnamed_67; annrheumdis-2016-210509supp005.xlsx-CQ_in_vitro-Unnamed_61; annrheumdis-2016-210509supp005.xlsx-IFNa_in_vitro-Unnamed_61
Genes (20): BCL2, CCR5, FCGR2B, IKBKB, IKBKE, IKBKG, IL10RA, IL2RG, IL4R, JAK1, MAP4K4, MAPK1, MAPK14, NFKB2, NFKBIA, SOCS3, STAT1, STAT3, TRAF6, TYK2

Column: annrheumdis-2016-210509supp004.xlsx-Sheet1-Unnamed_21; annrheumdis-2016-210509supp005.xlsx-Untreated_pSS_vs_HC-Unnamed_78; annrheumdis-2016-210509supp005.xlsx-HCQ_pSS_vs_HC-Unnamed_78; annrheumdis-2016-210509supp005.xlsx-CQ_in_vitro-Unnamed_71; annrheumdis-2016-210509supp005.xlsx-IFNa_in_vitro-Unnamed_71
Genes (17): ADA, ATM, BCL2, BCL6, CASP3, CD40, CD74, CD79A, CDKN1A, IL4R, IL7R, NFATC2, PRKCD, PTPRC, TIRAP, TNFRSF13B, TNFRSF13C

Column: annrheumdis-2016-210509supp004.xlsx-Sheet1-Unnamed_24
Genes (48): BCL3, BTK, CASP8, CCL19, CCR5, CD27, CD40, CHUK, IKBKB, IKBKE, IKBKG, IL10RA, IL18R1, IRAK1, IRAK2, IRAK3, IRAK4, ITGA4, ITGB2, LITAF, LTA, LY96, MAP4K4, MAPK1, MYD88, NFKB1, NFKB2, NFKBIA, PRKCD, PTGS2, RELA, RELB, TBK1, TGFBR2, TIRAP, TLR3, TLR7, TLR8, TLR9, TNFAIP3, TNFRSF14, TNFSF13B, TOLLIP, TRAF2, TRAF3, TRAF5, TRAF6, ZAP70

Column: annrheumdis-2016-210509supp004.xlsx-Sheet1-Unnamed_27
Genes (20): IKBKE, IKBKG, MAPK1, MAPK14, NFATC1, NFATC2, NFATC3, NFKB1, NFKB2, NFKBIA, RELA, RELB, TNFRSF13B, TNFRSF13C, TNFRSF17, TRAF1, TRAF2, TRAF3, TRAF5, TRAF6

Column: annrheumdis-2016-210509supp004.xlsx-Sheet1-Unnamed_30; annrheumdis-2016-210509supp005.xlsx-Untreated_pSS_vs_HC-Unnamed_111; annrheumdis-2016-210509supp005.xlsx-HCQ_pSS_vs_HC-Unnamed_111; annrheumdis-2016-210509supp005.xlsx-CQ_in_vitro-Unnamed_101; annrheumdis-2016-210509supp005.xlsx-IFNa_in_vitro-Unnamed_101
Genes (26): BCL2, CD14, CD40, CD80, CD83, CD86, ICAM1, IL10RA, IL2RG, IL6R, IRAK1, IRAK2, IRAK4, MYD88, NFATC2, NFKB1, NFKB2, RELA, RELB, TIRAP, TLR2, TLR4, TRAF2, TRAF3, TRAF5, TRAF6

Column: annrheumdis-2016-210509supp004.xlsx-Sheet1-Unnamed_33; annrheumdis-2016-210509supp005.xlsx-Untreated_pSS_vs_HC-Unnamed_122; annrheumdis-2016-210509supp005.xlsx-HCQ_pSS_vs_HC-Unnamed_122; annrheumdis-2016-210509supp005.xlsx-CQ_in_vitro-Unnamed_111; annrheumdis-2016-210509supp005.xlsx-IFNa_in_vitro-Unnamed_111
Genes (17): CD40, IKBKB, IKBKE, IKBKG, JAK3, LTA, MAPK1, MAPK14, MAPKAPK2, NFKB2, NFKBIA, STAT3, TNFAIP3, TRAF1, TRAF3, TRAF5, TRAF6

Column: annrheumdis-2016-210509supp004.xlsx-Sheet1-Unnamed_36; annrheumdis-2016-210509supp005.xlsx-Untreated_pSS_vs_HC-Unnamed_133; annrheumdis-2016-210509supp005.xlsx-HCQ_pSS_vs_HC-Unnamed_133; annrheumdis-2016-210509supp005.xlsx-CQ_in_vitro-Unnamed_121; annrheumdis-2016-210509supp005.xlsx-IFNa_in_vitro-Unnamed_121
Genes (30): CHUK, IKBKB, IKBKG, IL6R, IRAK1, IRAK2, IRAK4, IRF1, IRF5, IRF7, LY96, MAPK1, MAPK11, MAPK14, MAPKAPK2, MYD88, NFKB1, NFKB2, NOD2, RELA, SIGIRR, TIRAP, TLR3, TLR7, TLR8, TLR9, TNFAIP3, TOLLIP, TRAF1, TRAF6

Column: annrheumdis-2016-210509supp004.xlsx-Sheet1-Unnamed_39; annrheumdis-2016-210509supp005.xlsx-Untreated_pSS_vs_HC-Unnamed_144; annrheumdis-2016-210509supp005.xlsx-HCQ_pSS_vs_HC-Unnamed_144; annrheumdis-2016-210509supp005.xlsx-CQ_in_vitro-Unnamed_131; annrheumdis-2016-210509supp005.xlsx-IFNa_in_vitro-Unnamed_131
Genes (28): ADA, AHR, BATF, BCL2, CD27, CD80, CDKN1A, FAS, IL10RA, IL6R, IL7R, IRF4, JAK3, NOD2, POU2F2, PRDM1, PTPN2, RAG1, STAT5A, TBX21, TIRAP, TLR4, TNFRSF13C, TNFRSF4, TNFSF13B, TRAF2, TRAF6, XBP1

Column: annrheumdis-2016-210509supp005.xlsx-Untreated_pSS_vs_HC-Unnamed_1
Genes (55): B2M, BCL2, CASP8, FADD, HLA-A, HLA-B, HLA-C, IFI35, IFIH1, IFIT2, IFITM1, IFNA1, IFNA2, IFNAR1, IFNAR2, IFNB1, IFNGR1, IKBKB, IKBKE, IKBKG, IL10RA, IL6R, IRF1, IRF3, IRF4, IRF5, IRF7, IRF8, JAK1, JAK2, MAPK14, MX1, MYD88, NFKB1, NFKBIA, PML, PSMB8, PTPN2, PTPN6, RELA, SOCS1, SOCS3, STAT1, STAT2, TAP1, TBK1, TIGIT, TLR2, TLR3, TP53, TRAF2, TRAF3, TRAF5, TRAF6, TYK2

Column: annrheumdis-2016-210509supp005.xlsx-Untreated_pSS_vs_HC-Unnamed_45; annrheumdis-2016-210509supp005.xlsx-HCQ_pSS_vs_HC-Unnamed_45
Genes (20): AICDA, BCL6, BLNK, BTK, CD19, CD40, CD74, CD79A, CD80, HLA-DMB, HLA-DQB1, HLA-DRA, HLA-DRB1, ITGA4, ITGB1, NFATC2, PAX5, PTPRC, STAT5B, SYK

Column: annrheumdis-2016-210509supp005.xlsx-Untreated_pSS_vs_HC-Unnamed_89; annrheumdis-2016-210509supp005.xlsx-HCQ_pSS_vs_HC-Unnamed_89; annrheumdis-2016-210509supp005.xlsx-CQ_in_vitro-Unnamed_81; annrheumdis-2016-210509supp005.xlsx-IFNa_in_vitro-Unnamed_81
Genes (48): BCL3, BTK, CASP8, CCR5, CD22, CD27, CD40, ETS1, IKBKB, IKBKE, IKBKG, IL10RA, IL18R1, IRAK1, IRAK2, IRAK3, IRAK4, ITGA4, ITGB2, LTA, LY96, MAP4K4, MAPK1, MYD88, NFKB1, NFKB2, NFKBIA, POU2F2, PRKCD, PTGS2, RELA, RELB, TBK1, TGFBR2, TIRAP, TLR3, TLR7, TLR8, TLR9, TNFAIP3, TNFRSF13B, TNFRSF14, TOLLIP, TRAF2, TRAF3, TRAF5, TRAF6, ZAP70

Column: annrheumdis-2016-210509supp005.xlsx-Untreated_pSS_vs_HC-Unnamed_100; annrheumdis-2016-210509supp005.xlsx-HCQ_pSS_vs_HC-Unnamed_100; annrheumdis-2016-210509supp005.xlsx-CQ_in_vitro-Unnamed_91; annrheumdis-2016-210509supp005.xlsx-IFNa_in_vitro-Unnamed_91
Genes (20): IKBKB, IKBKG, MAPK1, MAPK14, NFATC1, NFATC2, NFATC3, NFKB1, NFKB2, NFKBIA, RELA, RELB, TNFRSF13B, TNFRSF13C, TNFRSF17, TRAF1, TRAF2, TRAF3, TRAF5, TRAF6

Column: annrheumdis-2016-210509supp005.xlsx-CQ_in_vitro-Unnamed_31
Genes (44): ADA, AHR, AICDA, ATM, BCL2, BCL6, BLNK, BTK, CASP3, CD19, CD27, CD40, CD74, CD79A, CD80, CD86, CR2, HLA-DMB, HLA-DPB1, HLA-DRA, HLA-DRB1, IKBKB, IKBKG, IL10RA, IL6R, IL7R, ITGA4, ITGB1, JAK3, MS4A1, PRDM1, PTPN2, PTPRC, RAG1, RAG2, STAT5A, STAT5B, SYK, TNFRSF13B, TNFRSF13C, TP53, TRAF2, TRAF6, VCAM1

Column: annrheumdis-2016-210509supp005.xlsx-CQ_in_vitro-Unnamed_41
Genes (20): AICDA, BCL6, BLNK, BTK, CD19, CD40, CD74, CD79A, CD80, HLA-DMB, HLA-DPB1, HLA-DRA, HLA-DRB1, ITGA4, ITGB1, NFATC2, PAX5, PTPRC, STAT5B, SYK

Column: annrheumdis-2016-210509supp005.xlsx-IFNa_in_vitro-Unnamed_31
Genes (44): ADA, AHR, AICDA, ATM, BCL2, BCL6, BLNK, BTK, CASP3, CD19, CD27, CD40, CD74, CD79A, CD80, CD86, CR2, HLA-DMB, HLA-DPA1, HLA-DRA, HLA-DRB1, IKBKB, IKBKG, IL10RA, IL6R, IL7R, ITGA4, ITGB1, JAK3, MS4A1, PRDM1, PTPN2, PTPRC, RAG1, RAG2, STAT5A, STAT5B, SYK, TNFRSF13B, TNFRSF13C, TP53, TRAF2, TRAF6, VCAM1

Column: annrheumdis-2016-210509supp005.xlsx-IFNa_in_vitro-Unnamed_41
Genes (20): AICDA, BCL6, BLNK, BTK, CD19, CD40, CD74, CD79A, CD80, HLA-DMB, HLA-DPA1, HLA-DRA, HLA-DRB1, ITGA4, ITGB1, NFATC2, PAX5, PTPRC, STAT5B, SYK

Column: annrheumdis-2016-210509supp006.xlsx-Sheet1-Supplementary_table_S5_Top_ten_upregulated_genes_for_each_cluster
Genes (10): B2M, HLA-B, HLA-C, IFITM1, MX1, NFKB2, NFKBIA, PSMB8, STAT1, STAT2

Column: annrheumdis-2016-210509supp006.xlsx-Sheet1-Unnamed_3
Genes (10): B2M, CD74, HLA-B, HLA-C, HLA-DMB, HLA-DPA1, HLA-DPB1, HLA-DRB1, HLA-DRB3, PSMB8

Column: annrheumdis-2016-210509supp006.xlsx-Sheet1-Unnamed_6
Genes (10): CD19, CD22, CD79A, CD81, NFKB2, NFKBIA, PAX5, PTPN22, PTPN6, SYK

Column: annrheumdis-2016-210509supp006.xlsx-Sheet1-Unnamed_9
Genes (10): BLNK, CD19, CD74, CD79A, HLA-DMB, HLA-DRA, HLA-DRB1, MS4A1, SYK, TNFRSF13C

Column: annrheumdis-2016-210509supp006.xlsx-Sheet1-Unnamed_12
Genes (10): BLNK, CD19, CD40, CD74, CD79A, HLA-DMB, HLA-DRA, HLA-DRB1, PAX5, SYK

Column: annrheumdis-2016-210509supp006.xlsx-Sheet1-Unnamed_15
Genes (10): CCR2, CCR7, CXCR4, ITGA4, ITGAL, ITGB2, PTPRC, SELE, SYK, TBX21

Column: annrheumdis-2016-210509supp006.xlsx-Sheet1-Unnamed_18
Genes (10): BCL2, IL2RG, JAK1, MAP4K4, MAPK1, MAPK14, NFKB2, NFKBIA, SOCS3, STAT3

Column: annrheumdis-2016-210509supp006.xlsx-Sheet1-Unnamed_21
Genes (10): ADA, BCL2, CD40, CD74, CD79A, IL4R, NFATC2, PRKCD, TNFRSF13B, TNFRSF13C

Column: annrheumdis-2016-210509supp006.xlsx-Sheet1-Unnamed_24
Genes (10): CD40, IRAK1, ITGA4, ITGB2, MAP4K4, MYD88, NFKB2, NFKBIA, TBK1, TNFRSF14

Column: annrheumdis-2016-210509supp006.xlsx-Sheet1-Unnamed_27
Genes (10): MAPK1, MAPK14, NFATC1, NFATC3, NFKB2, NFKBIA, RELB, TNFRSF17, TRAF1, TRAF5

Column: annrheumdis-2016-210509supp006.xlsx-Sheet1-Unnamed_30
Genes (10): BCL2, CD40, CD83, IL2RG, IRAK1, MYD88, NFATC2, NFKB2, TRAF3, TRAF5

Column: annrheumdis-2016-210509supp006.xlsx-Sheet1-Unnamed_33
Genes (10): CD40, JAK3, MAPK1, MAPK14, MAPKAPK2, NFKB2, NFKBIA, STAT3, TRAF3, TRAF5

Column: annrheumdis-2016-210509supp006.xlsx-Sheet1-Unnamed_36
Genes (10): CHUK, IRAK1, IRF1, IRF5, IRF7, MAPK1, MAPK14, MAPKAPK2, MYD88, NFKB2

Column: annrheumdis-2016-210509supp006.xlsx-Sheet1-Unnamed_39
Genes (10): ADA, BCL2, IRF4, JAK3, POU2F2, PRDM1, PTPN2, TNFRSF13C, TRAF6, XBP1
